Paper: PMC12869506
Source: Rummagene, which extracts columns of genes from supplementary tables. Genes are given as human symbols even where the study used another organism, and not in the table's order.

Column: dmm-19-052307.nxml-Table_1-Unnamed_0
Genes (22): NPTN, YWHAG, STMN2, NDUFB11, GPI, SYT1, STXBP1, SNAP25, CAMK2B, MAPK8, ATP6V1A, GUCY1A2, NAPB, LIN7B, ELAVL2, GNB5, ATP1A3, ATP1B3, DNM1, COX6C, ALDOA, ENO2

Column: dmm-19-052307-TableS1.xlsx-S1_Fly_orthologs_of_M30_network-Supplementary_Table_1_The_Drosophila_orthologs_of_320_human_genes_in_M30_cluster; dmm-19-052307-TableS6.xlsx-S6_Epilepsy-associated_gene-Supplementary_Table_6_Epilepsy-associated_gene_list_of_M30_network; dmm-19-052307-TableS6.xlsx-S6_Epilepsy-associated_gene-Unnamed_1
Genes (319): TBC1D4, PEG3, RAB3A, OXR1, CLTB, TLCD3B, DNM1, SLC2A13, YWHAG, THY1, PPFIBP1, KCNC2, GLS, TUBB2A, FAM135B, ABCA10, GABBR2, CAMK2B, SLC16A14, PLCXD2, NIPAL2, UQCR10, SYT3, NAP1L3, KCNH5, PFKM, SCAND3, NEFH, CIT, MAPK8, SYT4, KIAA1549, RWDD2A, SDR16C5, GABRA3, GDPD1, AFF2, RDH12, MOAP1, SV2B, GAP43, CEND1, ELAVL2, POLE4, HS6ST2, ALDOA, NELL2, FAM110B, OSBPL10, GNB5, NPTN, RAB15, MRAP2, STMN2, GPR22, IFTAP, TAGLN3, FAM216A, APBA1, CYRIA, PSMG1, GGH, KCNC1, BMAL2, SLC2A3, MTCL3, UCHL1, FGF12, STXBP1, DENND5B, VAV3, GALNT17, RASGRP1, GPR12, GPRASP1, NRSN1, INPP5J, SYT13, TOX, VTI1B, RUSC1, OPCML, CNTNAP1, NCEH1, ELOVL4, DIRAS1, NT5DC3, CPNE9, FGF9, REEP2, SLC16A6, MAP6, KGD4, INA, LINGO2, IPCEF1, SMPX, KCNAB2, SH3BGRL2, VSNL1, FAXC, ADAM22, PBX4, PDE10A, PAK1, SNX10, CHRNB2, POLE3, ATP1A3, MCF2, FAR2, NCALD, SOD1, ARHGAP44, CAP2, GABRB2, SLC44A5, SIPA1L2, EEF1A2, CACNB2, NAP1L5, AP3B2, TSPAN13, AAGAB, CPLX1, MAP7D2, UNC119, B4GALNT1, CPNE7, CCDC68, MAST1, NRCAM, AMPH, PANX2, LRRC39, CACNG2, ATP5MC3, FGF13, SLIT3, ARL3, KCNA1, CDC42, KCNA2, REEP1, TFPT, CPAP, PITPNB, ATP8A2, SV2A, ZNF385B, NAPB, TUBA4A, GABARAPL1, MAP3K9, ATP5MK, SULT4A1, ANAPC1, ZNF233, ENO2, ATP6V1A, PDP1, LIMK1, ZNF804B, ATP1B3, CPNE6, B4GALT6, KIF3C, ESRRG, PRPS1, SLC7A8, ACVR1B, NDUFB11, RBMS1, SLC9B2, GPRASP2, GPI, LIN7B, PAK5, COX6C, GPR158, PRKCE, FOXP2, LONRF2, AGGF1, CNTN4, RTN3, IMPG2, MTRF1, PCSK2, GABRG2, RSPO3, PHF23, AHNAK2, ADGRA1, RNF175, SLC17A6, TTC3, MLLT11, CNTNAP5, PAK3, ADAM23, CLSTN3, FBXW7, RELL2, ODF2L, BIVM, NLGN4X, MYO1B, PHTF1, GABRD, NMNAT2, SPTSSB, EPB41L3, MAMDC2, TMEM35A, CKS2, TUBA8, GABRB3, CCDC136, DIRAS2, NAP1L2, PRKG2, DPP6, UPRT, SYT1, CYP2C8, HYCC2, CDS1, SCN4B, PANK2, MDGA2, ZMAT4, CADPS, SH3GL2, CDC7, CNTN5, CNNM1, INPP4B, NEFM, IL1RAP, GABRA1, ARHGAP20, BSCL2, ANXA6, GUCY1B1, CBLN2, MTUS2, PLEKHG3, NRIP3, SEPTIN6, RAD54B, PRICKLE1, KCNQ3, SGPP2, PALM2AKAP2, SCN1A, GUCY1A2, ELMOD1, CRMP1, SNAP25, CD83, CACNA1C, GAS2, HAPLN4, EPHA4, GRIN1, YWHAH, TTC39A, CDK14, CACNB4, CALY, GNG2, CALM3, L1CAM, ZDHHC22, UQCRQ, CHML, CKAP2, CCNB1, FXYD7, MORF4L1, RBFOX1, EHBP1, MYO5A, XPR1, GPLD1, SLC2A14, RTN1, UBE2T, GABRA4, SCN8A, FSTL4, KCNJ3, SLC25A12, SNAP91, TIMM17A, RASAL2, TRO, CHRM2, REPS2, GFPT1, CDH18, DLEU7, TSPAN7, PANK1, GALNT9, KIAA0232, IFT57, NSG1, CYP4X1, KRT222, SLITRK3, SEZ6L, CLGN, RAB6B, PAQR9, RAB3C, FGF14, TSPYL4

Column: dmm-19-052307-TableS1.xlsx-S1_Fly_orthologs_of_M30_network-Unnamed_2
Genes (245): TMEM35A, CHML, CIT, ATP5MK, RAB3A, SLC2A14, CAMK2B, NAPB, KCNA1, GABRG2, SLC2A13, SLC16A14, FGF12, CDC7, ARHGAP20, ATP1A3, PANK2, SPTSSB, UQCR10, PAK3, MTUS2, PHTF1, RBMS1, BIVM, DIRAS1, SV2B, CACNB4, CHRNB2, DENND5B, LIMK1, ALDOA, NRCAM, AFF2, DIRAS2, KCNC2, CLTB, ELOVL4, DNM1, ACVR1B, RTN3, SNAP91, FAXC, MAST1, IFT57, L1CAM, TIMM17A, MCF2, GALNT9, TSPAN7, SLC16A6, RAB3C, GNG2, ZNF804B, ATP6V1A, NPTN, KCNQ3, GUCY1B1, SV2A, SLC7A8, FGF13, MORF4L1, MTCL3, GABRB3, PBX4, SLC25A12, B4GALT6, BSCL2, ATP5MC3, KCNC1, APBA1, LONRF2, SLC17A6, TOX, FBXW7, SLC44A5, LIN7B, RBFOX1, TUBA8, CNTN4, TUBA4A, PFKM, SDR16C5, NRIP3, TLCD3B, CNTNAP5, NIPAL2, RAD54B, PAK5, INPP5J, ARHGAP44, GABBR2, SULT4A1, RWDD2A, PPFIBP1, PRKG2, MTRF1, MAPK8, CACNB2, ANAPC1, MAP7D2, PRKCE, ESRRG, POLE3, KCNA2, XPR1, CACNA1C, HS6ST2, GABRB2, CYP2C8, CNTN5, GUCY1A2, KCNJ3, GALNT17, FOXP2, SYT3, AP3B2, CNNM1, CAP2, REPS2, CYP4X1, CALM3, GABARAPL1, EEF1A2, CKS2, ATP1B3, ANXA6, AMPH, OXR1, ADAM22, POLE4, SLIT3, TRO, TBC1D4, INPP4B, UPRT, UCHL1, SYT13, VSNL1, RAB6B, CDC42, GPR158, CADPS, PLEKHG3, UQCRQ, STXBP1, PAK1, SYT4, NDUFB11, NAP1L2, CYRIA, ATP8A2, RDH12, PDP1, PCSK2, NT5DC3, GABRD, ABCA10, EHBP1, PRICKLE1, FAM135B, GRIN1, COX6C, PANK1, ZDHHC22, GABRA1, FAR2, VTI1B, CPAP, KCNAB2, SNAP25, CACNG2, NCALD, NAP1L3, SCN8A, TSPAN13, GLS, ADAM23, PITPNB, PLCXD2, MYO1B, CPLX1, MAP3K9, CHRM2, ELMOD1, FGF9, CLGN, PDE10A, SOD1, SLC9B2, EPHA4, REEP1, IPCEF1, SH3BGRL2, NLGN4X, CDS1, SYT1, MYO5A, CRMP1, OPCML, ELAVL2, YWHAG, GAS2, EPB41L3, SLC2A3, GABRA3, SCN1A, GPI, VAV3, ADGRA1, NMNAT2, GFPT1, STMN2, HYCC2, RASAL2, YWHAH, CDK14, UNC119, SH3GL2, TFPT, GABRA4, KCNH5, GNB5, ARL3, CLSTN3, REEP2, TSPYL4, ENO2, ZNF385B, KIF3C, CCNB1, RTN1, RNF175, BMAL2, ZMAT4, AGGF1, GGH, DPP6, RAB15, CNTNAP1, PRPS1, FGF14, FAM110B, TUBB2A, AAGAB, TAGLN3

Column: dmm-19-052307-TableS2.xlsx-S2_All_selected_fly_orthologs-Supplementary_Table_2_287_selected_Drosophila_orthologs_of_M30_cluster; dmm-19-052307-TableS2.xlsx-S2_All_selected_fly_orthologs-Unnamed_1
Genes (230): SYT3, NCALD, KCNC1, RAB3A, IFT57, SH3BGRL2, ARHGAP20, NPTN, SPTSSB, PFKM, KCNC2, TUBA4A, PDP1, ATP1A3, PRKCE, ELMOD1, UQCR10, ARL3, AMPH, SNAP25, TSPYL4, GFPT1, CNNM1, FGF9, BSCL2, ABCA10, NAP1L3, PAK1, GUCY1A2, SNAP91, ATP6V1A, RBMS1, MTCL3, GLS, TUBA8, CAP2, GABRA3, AAGAB, CPLX1, LIN7B, DIRAS2, IPCEF1, MORF4L1, CACNB2, STXBP1, FAM135B, NRCAM, GRIN1, CAMK2B, KCNAB2, CDS1, PLEKHG3, FGF13, EHBP1, LIMK1, INPP4B, DPP6, KCNA2, CLSTN3, REEP1, CCNB1, SDR16C5, BIVM, TBC1D4, OPCML, PHTF1, POLE4, DENND5B, COX6C, CDC42, ATP8A2, CNTN5, SLC16A14, ATP5MK, GABRB3, CKS2, RBFOX1, SLC17A6, APBA1, SLC2A13, KCNJ3, CHRM2, NAP1L2, SV2A, ESRRG, TSPAN13, MCF2, PAK5, CNTNAP5, GABBR2, STMN2, OXR1, ANAPC1, SLC25A12, MYO1B, SULT4A1, SV2B, GGH, NLGN4X, TLCD3B, CPAP, VAV3, ELOVL4, NT5DC3, INPP5J, MAP3K9, SLC16A6, NDUFB11, CNTNAP1, SLC2A14, TUBB2A, RTN3, ELAVL2, REPS2, FOXP2, REEP2, GABARAPL1, MYO5A, CDC7, ARHGAP44, CHML, KIF3C, SYT4, MTUS2, RWDD2A, GUCY1B1, KCNA1, UNC119, EEF1A2, ADAM22, ZMAT4, CDK14, SYT1, CYRIA, PPFIBP1, CACNB4, FGF14, DIRAS1, SOD1, GABRA1, CLTB, TIMM17A, GNG2, GNB5, RAB3C, SH3GL2, SLC44A5, PANK2, FGF12, HYCC2, GABRG2, PAK3, SLC2A3, GABRA4, CALM3, TRO, FBXW7, AGGF1, VSNL1, FAXC, EPHA4, PRICKLE1, PITPNB, CRMP1, SLIT3, NAPB, BMAL2, TSPAN7, POLE3, L1CAM, ADAM23, PBX4, FAR2, MAPK8, MTRF1, PRKG2, ATP1B3, RDH12, SLC9B2, GABRB2, PRPS1, DNM1, SLC7A8, CIT, TFPT, KCNH5, SCN8A, LONRF2, PCSK2, ZDHHC22, RAB6B, UCHL1, TMEM35A, CACNA1C, CYP4X1, XPR1, MAST1, ENO2, GPI, GPR158, ACVR1B, EPB41L3, CADPS, CHRNB2, HS6ST2, TAGLN3, UPRT, UQCRQ, MAP7D2, NMNAT2, RAD54B, RNF175, PANK1, ALDOA, SCN1A, PLCXD2, AFF2, ATP5MC3, TOX, RASAL2, YWHAG, AP3B2, CNTN4, ADGRA1, KCNQ3, RTN1, CYP2C8, PDE10A, CLGN, VTI1B

Column: dmm-19-052307-TableS8.xlsx-S8_Novelty_of_identified_links-Unnamed_1
Genes (9): NAPB, CALM3, YWHAG, COX6C, ALDOA, CAMK2B, RBMS1, NDUFB11, ATP6V1A
